Source: Rummagene, which extracts columns of genes from supplementary tables. Genes are given as human symbols even where the study used another organism, and not in the table's order.

Genes (363): ADO TNFSF12 CD69 EIF1 PMF1-BGLAP XPA CAPZA1 DENND2C SHC1 CARF RAVER1 ZER1 PRCC HLA-C ICOS ODAD4 AP4B1 GGA1 HLA-DQB1 RPL10A MARK2 NAXE ALDH16A1 POLR3H PPTC7 CSDE1 RBX1 PFAS NANS STK24 PRDX5 NLGN2 PRKCQ IL15RA RPS6KA4 RAB5C TRPT1 GPR18 TRAK2 ATXN2 NKIRAS2 PIH1D1 NEMP2 SLC50A1 S1PR2 PFKFB3 GTF2A1 MYL6 GHDC MTFP1 STXBP3 MRPL49 METTL25B WRAP53 MOV10 LMBRD2 PTPN22 CEP43 MDN1 MAGOHB BLOC1S1 ANK3 BCL2L15 GALNT12 COASY UMODL1 ACO2 LAMTOR2 MED25 TICAM1 ICAM1 ZSCAN26 KPNB1 SLC37A1 WDR12 ALG2 TBX21 JAK2 ASH1L ELMO1 RHOC RSPH1 OSM HAPLN2 H3C12 CLEC2B XPNPEP3 DAP3 NR4A3 FOXP1 ZKSCAN4 TYK2 SEC61B CDC37 BCL11B DCLRE1B FERMT3 PMF1 MAGI3 SF1 EIF4A1 MEF2D SLC25A24 UBQLN4 LRIG2 NADK2 ZC3H7B IFT27 MRTFA CYP20A1 NBEAL1 RANBP6 TBC1D2 ZC3H10 C17orf113 HLA-DQA1 ZNHIT2 ARPC3 CORO2A IRF3 BACH2 LYRM2 TDRD7 C1QTNF6 NCBP1 LGALS1 NRBF2 FKBP2 BCL2L12 ETV3 ETV6 GDF11 ACLY SLC16A1 DNMT1 PHETA2 RBM17 RAPH1 OLFML3 TRIM33 SH2B3 ZSCAN12 EDEM1 NFATC1 AHNAK BMPR2 RPL9 CD63 XRCC6 SNU13 PMM1 VHLL EIF5A SIKE1 CKS1B PRH1 TASOR2 TAS2R14 WDR74 RANGAP1 PNKP ESYT1 PHF5A STAT5B HBS1L TNFSF12-TNFSF13 RPS11 SLC25A44 SREBF2 RNASET2 ALS2 H2BC6 EEIG2 ZSCAN16 AKNAD1 TP53 PEAR1 YBX3 TRAFD1 RPL41 JAK1 RETNLB RASGRP2 AK3 POLR2A RIC1 STAT3 MFNG PHF23 SEH1L TANK RLN2 BRIX1 GLMP SPEF2 REEP3 ISG20L2 SLC35G6 ZSCAN23 SMIM10L1 CD28 TRMT112 BBX STIP1 N4BP2 UBAC2 FOXE1 GABARAP FTH1 MAPKAPK5 ZKSCAN8 PDE4A ARID5B RAC2 ST13 DESI1 SMG5 PBXIP1 CRABP2 TSTD2 PRXL2C FKBP5 NOP58 BCAN ST7L TMEM116 GLS CTDNEP1 SET GGACT ZDHHC12 TRIB2 NAA25 KLF3 DYNC2I2 FUZ CDC37L1 ZNF367 TMEM79 CTLA4 CEP128 BTN3A3 PYM1 CHRNA9 NIPBL CTC1 RAD1 PPAN-P2RY11 KLRF2 ATF4 LRRC71 CCT3 POLDIP3 TMPRSS6 VAV3 SCAF1 CD37 ZNF76 PPAN CYTH4 HIPK1 RLN1 PDS5A CCDC134 ABI2 ZFP36L1 IQGAP3 ZFYVE26 RSBN1 SLC2A3 ANAPC7 ACADSB NUDT22 KLF2 STX17 SPRYD4 ITGA7 IL2RA RAD51B TCTN1 ACAD10 RFC1 MIP JMJD1C SIK3 ERP29 BRAP ANGPTL6 SKP2 TMEM256 HENMT1 PRPF38B BCAS2 BACC1 ANP32B LIAS YY1AP1 GPR137 MFSD6 CYLD SMDT1 BAD ZBTB7B RCL1 AKT1S1 FAM216A TRIM14 INSRR GABARAPL1 MPC1 SPATA6L UBE2K HDGF RRAS BUD13 ACADVL TMEM109 TRMO FAU SMIM14 CLCC1 PPM1J H2BC17 TSLIG3B DDX17 ICA1L FAM117B ZNF165 SFMBT2 KLRG1 STAT4 PIM1 CYP4V2 GPATCH4 TBC1D17 PHTF1 H2AC17 PLPP6 IKZF5 ELP5 CNP NRAS TMEM156 DOCK9 TNK1 DGKA ZBTB4 RHBG OTUB1 FYN IL2RB REV3L CATSPERZ PTGES3 INSL6 SIDT2 KCTD17 GPN3 TSACC CTDP1 ZNF184 AOAH EP300
Column: mmc12.xlsx-Feuil1-Unnamed_6
Caption: 718 gene promoters were connected to 174 individual significant SNPs located in distant-acting enhancers (**Data S11**)  Data S11. Genes mapped by enhancer-promoter interaction in primary T cells, related to STAR methods

Genes (36): GRAP2 TBC1D13 PTPN12 MTF1 ZNFX1 RAB2A TMEM156 VPS37C EDEM1 SKAP1 RASSF7 PBXIP1 TANK KCTD10 SESN1 INPP5B BACH2 RASIP1 TMEM80 CD226 FOXK1 PTGES3 PLEKHA1 TMEM258 CEP57L1 ZFP36L2 ADCY7 MYL6B FYN SPHK2 ATP6V0A1 STX17 RPS11 AHI1 DNAAF11 FADS1
Column: mmc13.xlsx-Feuil1-Data_S12_Mendelian_randomization_for_blood_expressed_genes_eQTLGen_and_GWAS
Caption: < 5.41E-05, 0.05/924 and without heterogeneity on the Cochran’s Q test (Pheterogeneity ≥ 0.05) (**Data S12**)  Data S12. Mendelian randomization for blood expressed genes (eQTLGen) and GWAS, related to STAR methods

Genes (406): NIPSNAP1 ZKSCAN3 APOM ZER1 EHMT2 XRN2 ZNF165 RASGRP1 ZC3H7B DCLRE1B SYNGAP1 MARCHF7 ARMC2 FARP2 DHX58 STAT4 VAV3 HIPK2 ACTR1B CCDC88B RERE TSTD2 UBAC2 MUC21 SCAND3 SLC1A2 PPP1R14B CTLA4 POLR1H LST1 CYP21A2 DDX59 PAFAH1B2 POGLUT1 RPP21 OR10C1 AP4B1 ATXN2 PSORS1C1 HLA-A NELFE ZSCAN16 BACH2 AUH TEF TMEM131 DHX16 SNRPC TRIM14 ZSCAN9 PGBD1 LPP ZFP57 PTPN11 LSM2 TMEM258 DDR1 TNF OLFML3 ZBTB9 STAT5B NOTCH4 CIP2A HLA-C OR5V1 PDE8B TIMP4 ASCC2 ALDH2 MLH1 TPO H1-5 PSORS1C2 PTAFR ERBB3 OR11A1 PTPN22 ITGB3 UNK HLA-DRB5 CD28 VEGFC DPEP2 TLR3 HLA-B SAPCD1 ANKS1A TRIM27 GLS WDR6 MICB ACOX1 LY6G5C NFATC1 LEF1 RPH3A ZSCAN31 SLC44A4 HORMAD2 FKBPL PSMB8 DLST IL21 BTN2A1 RPS26 POU5F1 SYT6 PBX2 AHI1 CCR6 RAVER2 WDR46 DZIP3 BTNL2 NAA25 CLIC1 TAP2 PHF1 ANP32B CDHR5 PRDX5 BAZ2B MICA LY6G6F-LY6G6D PPT2 IL2RA CORO2A MANEAL TIMMDC1 IQCN PLCB3 MAPKAPK5 PRRC2A LY6G6C GPR18 TEN1 ILRUN TULP1 ABCF1 IER3 SKIC2 HLA-DOB MTF1 GRAP2 FADS1 BLTP3A TBKBP1 NKX2-3 NOSIP ZBTB12 TRIM39-RPP21 ZMAT5 OR12D3 POLR3H CD247 SPATA13 NF2 FKBP5 MUC22 PRR3 OR2W1 SFTA2 SH2B3 CCDC134 CD302 TBX21 UQCR10 RBM17 CAMSAP2 STAT5A ITK CD44 PHF20L1 CPT1C YLPM1 TG QRICH1 HSPA1L C1orf122 MPIG6B C1QTNF6 BHLHE40 FUT2 B3GALT4 CSNK2B BRAP DPEP3 GPANK1 HSPA1A C12orf42 CPVL SP3 TUBB NTRK1 TRMO BAG6 EGFL8 OR2J1 HSPA1B JAK1 CX3CR1 KIFC1 CAPZB SUOX NKAPL HLA-DQB1 RTKN2 OR2B2 WHR1 MRPS18B NPEPPS DXO ZAP70 VARS2 AIF1 PPP1R18 INPP5B LY6G5B CCHCR1 HLA-DRB1 RPL6 ANKRD13A C2 PHRF1 ITPR3 ERP29 GARIN3 RNASET2 SESN1 IL2RB NCBP1 PRXL2B KLRB1 GABBR1 OR2J3 LY6G6F ZDHHC1 RNF5 ESRP2 MUCL3 UBASH3A MTMR3 UBD GLIS3 ZKSCAN8 ANKRD33B CDSN RSBN1 TICAM1 IKZF4 PRRG2 ATF6B TRIM39 RETNLB SLC12A4 RAB2A IRF4 PCSK7 H2BC15 HLA-DOA TRIM26 NRM PHETA1 TMEM71 PRRT1 ZNF311 ILDR1 CABP7 MAGI3 PRR12 NCR3 PTPN2 INSR OR2J2 ACO2 STAT1 MAS1L XPA SCAF1 CFB GPSM3 BCL2L12 PFKFB3 TAGLN GNL1 PIK3R5 CD226 NAB1 PLEKHA1 TGFB2 HLA-E RAD51B ABHD16A AGO2 RXRB TMEM116 BCL2L15 MACIR IRF3 HLA-F QARS1 MFSD6 CUX2 ACAD10 MSH5 TAF11 DDAH2 RPS12 ZKSCAN4 SLC25A20 HLA-DPB1 EDARADD BRD7 SPOUT1 CD69 PRMT1 SH2D2A VPS37C PHTF1 HLA-DPA1 GGPS1 PSMB7 SIK3 ACAP1 RAB5B GALK1 MEI1 AGPAT1 CCDC63 VARS1 GTF2H4 TCF19 C6orf15 CEP43 TRAFD1 AGER MED7 SEPTIN2 PSMB9 OR14J1 IFITM3 NEU1 TOB2 ARID4B MOG C6orf47 TSBP1 RPS6KA4 EPM2AIP1 NFKBIL1 TMOD1 MDC1 HSD17B8 DNAJC8 PHF5A PROX2 TRIM31 MMEL1 TSHR ARIH2 HLA-G TNXB ATP6V1G2 ATAT1 FOXK1 CUTA MYH15 FGD2 THOC5 RAB5C RING1 HEMGN ENDOG ELOA PIH1D1 GPR183 NEURL4 ADAD1 LRRFIP2 IRF7 VWA7 DDX39B ARID5B KPNB1 ICOS COL11A2 CLEC2D PRCC LTA HECTD4 GPR137 PRKAR2A NEK6 SIDT2 SLC39A7 NEMP2 HLA-DRA PLGRKT C6orf136 CEP128 HIPK1 FADS2 PPP1R11 ZDHHC12 FOXE1 HLA-DQA1
Column: mmc7.xlsx-Feuil1-Data_S6_MAGMA_analysis
Caption: associated with hypothyroidism (p < 2.60E-06, Bonferroni threshold for the number of genes, 0.05/19,215) (**Data S6**)  Data S6. MAGMA analysis, related to STAR methods

Genes (407): PHF20L1 MED7 PSMB9 BACH2 NAB1 GPR183 RPH3A IL2RA RERE DDX59 XPA CORO2A TMEM71 OR2W1 MAPKAPK5 DLST ARIH2 GPR18 CFB TAP2 ZDHHC1 CD28 MTF1 STAT5A TG NOTCH4 HSPA1B MACIR DPEP3 NAA25 CD226 GABBR1 CPVL SNRPC PHF5A SIDT2 OR11A1 PPT2 HLA-DPB1 TMEM258 MFSD6 NTRK1 LY6G5B ATAT1 XRN2 IKZF4 PTPN11 LY6G6C KLRB1 EGFL8 TSHR OR2J1 FUT2 FADS1 TRMO MAGI3 PFKFB3 CSNK2B TIMMDC1 NEK6 C6orf136 ACAP1 HLA-DRB5 POLR3H CCDC63 HECTD4 GRAP2 CX3CR1 MUCL3 TOB2 AHI1 TNF SYNGAP1 NKX2-3 PPP1R14B ACAD10 DNAJC8 SLC44A4 PRXL2B RPP21 THOC5 GALK1 GGPS1 FKBPL MAS1L TRIM26 VPS37C MICA ITGB3 LSM2 PRMT1 NFATC1 HSPA1L TPO SLC39A7 ZSCAN31 UBD TIMP4 IRF4 MMEL1 TRAFD1 TSBP1 LST1 SSTR3 AIF1 EHMT2 UBASH3A UQCR10 HSPB9 TRIM39-RPP21 TMEM116 DPEP2 EPM2AIP1 CCR6 CAMSAP2 HLA-DOA AUH WDR6 PRRT1 HLA-DPA1 ZC3H7B TNXB MYH15 ABHD16A HORMAD2 NFKBIL1 TCF19 ZFP57 PSORS1C1 HLA-F PCSK7 OR2B2 RAB5B HLA-DQB1 H1-5 ALDH2 DDAH2 PRRG2 PRCC RSBN1 ZBTB9 TRIM14 BTNL2 RAB2A RAVER2 GLS KIFC1 PTPN2 AGPAT1 MLH1 OLFML3 ANP32B PRRC2A MUC21 RING1 VEGFC ERP29 STAT5B C6orf47 UBAC2 CD247 TEN1 VAV3 RAD51B AGO2 OR2J2 SH2B3 CUTA UNK VARS1 ACOX1 TMEM131 PPP1R11 DDR1 C12orf42 PTAFR SPATA13 ATXN2 GARIN3 SLC25A20 ENDOG TRIM39 CDSN ZBTB12 GPSM3 FOXK1 TRIM27 IFITM3 CUX2 PIH1D1 ACTR1B PSMB7 CCDC88B IL2RB ACO2 TMOD1 CDHR5 BLTP3A BCL2L12 HLA-C GTF2H4 OR12D3 RPS26 FADS2 PLGRKT STAT1 OR14J1 PBX2 ATF6B SIK3 MANEAL DXO FKBP5 DHX58 LPP HLA-G ARID4B SLC1A2 DHX16 HEMGN TLR3 NCBP1 HIPK1 TAGLN C2 MUC22 BTN2A1 CCHCR1 BHLHE40 CD302 IRF3 HLA-A PHTF1 NOSIP TUBB ICOS GLIS3 PSORS1C2 IQCN LY6G5C SKIC2 ARID5B GPANK1 ZSCAN9 TGFB2 PIK3R5 PGBD1 MDC1 RBM17 TRIM31 PRR12 MPIG6B B3GALT4 INPP5B CCDC134 NEU1 HSPA1A PDE8B WHR1 SCAF1 RASGRP1 HLA-E MSH5 YLPM1 AGER IRF7 SH2D2A NPEPPS SP3 INSR WDR46 POGLUT1 ANKRD13A HLA-DQA1 SPOUT1 ARMC2 RPS6KA4 DDX39B IL21 ELOA SAPCD1 TEF RAB5C NCR3 KPNB1 OR5V1 BRD7 STAT4 MICB TSTD2 LRRFIP2 CLEC2D ZSCAN16 AP4B1 MRPS18B SESN1 SCAND3 ZDHHC12 RPS12 ZNF165 ABCF1 COL11A2 HLA-DRB1 C1QTNF6 ILRUN ANKS1A RNASET2 TBX21 TULP1 NELFE MOG HIPK2 NRM FOXE1 TBKBP1 CD69 PLCB3 PSMB8 APOM ZKSCAN4 SUOX ZNF311 PROX2 DCLRE1B RNF5 CYP21A2 CABP7 BCL2L15 TICAM1 POLR1H NEURL4 ZMAT5 ITPR3 HSD17B8 BAZ2B ATP6V1G2 POU5F1 MARCHF7 CPT1C ADAD1 HLA-DOB CAPZB ASCC2 LTA PHRF1 RPL6 SEPTIN2 PHF1 NF2 ZER1 OR10C1 C6orf15 ITK SLC12A4 C1orf122 CEP128 LY6G6F ESRP2 NEMP2 H2BC15 MEI1 VARS2 BAG6 JAK1 H4C13 RXRB CTLA4 PPP1R18 ILDR1 LEF1 PRKAR2A PHETA1 FARP2 ERBB3 GPR137 TAF11 DZIP3 CD44 BRAP PRDX5 QRICH1 HLA-B RTKN2 OR2J3 PLEKHA1 MTMR3 EDARADD PRR3 CLIC1 PAFAH1B2 NIPSNAP1 ZKSCAN3 ZKSCAN8 IER3 FGD2 RETNLB HLA-DRA PTPN22 SFTA2 ANKRD33B GNL1 NKAPL CIP2A VWA7 ZAP70 SYT6 CEP43
Column: mmc7.xlsx-Feuil1-Unnamed_1
Caption: associated with hypothyroidism (p < 2.60E-06, Bonferroni threshold for the number of genes, 0.05/19,215) (**Data S6**)  Data S6. MAGMA analysis, related to STAR methods

Genes (36): PLEKHA1 SH2D2A TNFRSF14 SESN1 TYK2 PRCC FUT2 AIRE CLEC2D CDHR5 MYH15 CCDC88B IRF7 IFIH1 CX3CR1 PSMB7 C1QTNF6 PTPN22 TLR3 CUX2 CTLA4 TMEM116 IRF3 INPP5B TG ADCY7 RAB2A CEP128 TMEM71 SH2B3 DCLRE1B TRMO CD226 IL7R HLA-DQB1 MAPKAPK5
Column: mmc4.xlsx-Feuil1-Unnamed_12
Caption: (STAR Methods). By using FUMA, we identified 52 missense gene variants associated with hypothyroidism (**Data S3**)  Data S3. Missense variants, related to STAR methods

Genes (635): SSMEM1 DEFB121 KMT5C TLL1 IGFLR1 FCN2 NUDC SNAPIN TIRAP STAT3 COMMD7 ICAM4 PTPN9 CBL S100A12 B3GNT8 HDHD2 CSN1S1 EDF1 IFNA4 COG8 QSOX1 SERPINA9 PAK4 MMP2 CREB3L4 SHC1 ENTPD6 PRRG1 SLC27A2 CD1D PRKCSH ARHGDIB IST1 GRK2 KCTD5 ARMC5 CHRD EEA1 B3GNT6 BACH1 KLRC3 PCBP1 LY6G6C PRPF6 KCNE2 PABPC3 IL7R NR1H2 SPAG11B CREG1 GOLM1 ASIC4 RBM3 TK1 CYP3A4 CDK5 MCEMP1 ENTPD5 FJX1 BLVRA ICAM1 IL1R2 EMC4 STAB2 HK1 SPARC PSME1 IGF2R C6orf89 ARHGAP1 MSTN IL17F SAT2 LILRB1 HYAL1 ITPRIPL1 CXCL11 AMBN HERC5 ODC1 RGS19 ERH NPTX2 UBL4A SEMA7A NRP1 CMA1 BGLAP CLU ARHGAP25 BTK DNAJC4 MACROD1 TOR1AIP1 RORB POLI SMCO2 AKT2 VWC2 AURKB IL37 NAMPT KLK14 APAF1 RGS10 KPNA2 GAL ARRB1 TMEM132C DEFB119 TPI1 PDGFB TMEM8B NDNF BCAR3 TPT1 RAPGEF5 COX8A VEGFC PTX3 B4GALT2 SUMF1 CXCL3 ZNF358 PLAUR PECAM1 MAPK1 ENOX2 TNFSF11 HP NPIPB3 CSMD2 UGT2A1 EFNA5 GRN GABARAPL2 C11orf68 IGBP1 SST UBE2G2 STAT6 VCAM1 GRID2 COL11A2 UBE2I POLR1C CALN1 ICAM5 CRYBB2 C1QTNF5 RACGAP1 VAMP8 SNU13 NHLRC3 CCL21 SMC3 CCL19 FAM241B C3orf18 FAM177A1 FAM3D PRSS3 EIF3G PPIB EXTL2 EDA FAAH2 YBX2 DNAJB14 CD200R1L PILRA C1QTNF9 EIF2B1 MYZAP SNX8 PGLYRP1 ACYP2 SFRP2 ANXA2 ARL3 PRKCB UAP1 PARP16 GALNT1 LTBR HK2 FAM174A CD226 CNTF RIGI TMPO VAV3 ARHGAP36 HS3ST3A1 RFFL WFIKKN2 TSNARE1 ICOS EIF5A UCK2 CACYBP CD22 MLN PDCD5 CTSO APEX1 SH3BP2 PRB4 ANTKMT KIR2DS2 CFB ABHD14A MXRA8 SECTM1 RAB35 DEFB106A DSCAM LCN10 MAPK13 RNASE6 COMMD1 HNRNPK MICALL2 QRFP CBR1 INSR APOD SYTL1 CLMP GZMB SLAMF7 C8A ISG15 MST1R PDXK ADSS2 CD48 KAT6A CHIT1 LRRTM4 BIRC5 LONP1 NSF CD3E CEBPB FCMR PRKACA KCNG4 CCN1 DYRK3 PPIL2 LPO UBXN4 TAPBP WIF1 SPRY1 FLNA TEK SIGLEC8 DCK CGA FLT3 TXNIP DEFB128 EPYC NPFF HNF4A PGRMC2 H6PD ATF6 DAPK2 NPS AMELX PPP1R3B SNRPA B3GNT2 HNRNPM MAPK3 LRIT3 FUT5 ERLIN1 FRZB IL2RB ALPI GMFG PTP4A2 CCDC134 STK17B NME2 CLEC4M HMGB3 FN1 PAXIP1 NXF1 HBQ1 PXYLP1 AKR1B1 SYT3 PITPNA CAMK1D DEFB123 PIN4 HRK SPAG11A DCLK3 NCOA2 MAPK14 HSD17B14 CDH7 MFN1 RPS27A MAPKAPK3 IL27RA ACVRL1 ENTPD1 PSG2 KLHL13 FAM171B RS1 PPIH PI15 GRB2 SRSF7 GCG GREM1 TFIP11 EIF1AD ENTPD3 C3 GDF11 RPS7 TBXAS1 UBB CENPW SPG21 CMPK1 SELL COX4I2 HHLA2 CDKN1B IDO1 M6PR DDX39B METTL1 RMDN1 ACACB MAP3K3 GALNT16 HAVCR2 LINGO1 MMP10 TFPI UBE2D4 VCY UFM1 PDGFRL TKT IL17A IL3RA KRT17 HNRNPAB IL27 SEPTIN10 RPSA ST6GALNAC1 HNRNPA2B1 PPBP IL15RA PDE4D EWSR1 CAMK2B LEP PRKN SERPINE1 PSMA1 LMNB1 BDNF CANT1 DEFB105A GCNT4 KCNN1 KCNAB2 FOLH1 TPM2 GNLY ITGA1 CCL3L1 CHCHD10 KREMEN1 NOTCH1 FUT3 LCP1 GRIA4 TIGAR PELI2 NAT14 MBL2 CA10 CD300C H2AZ1 NCR3 PTPN1 EMILIN3 CCL15 DPY30 SUMO3 AGER LAMA4 CSK DNAJB2 LRFN2 KLK6 EHF GPI NLRP1 FLT4 PIR ST3GAL1 GSTP1 RHOA ARRDC3 PNLIPRP1 WDR1 GFRA2 GABARAPL1 UQCC3 IL36A MAP2K1 FCGR3B MAPKAPK2 DNAJB11 EPHB2 BUB1 ERO1A IGFBP7 EZR JAML CLINT1 SEMA4D MUC4 CBFB LAG3 LRPAP1 ANP32A C18orf32 VPS4A IL34 RBP7 FGF8 PCDHA7 TIMP4 ARHGAP30 CRISP2 SOST FUT9 ANGPTL1 BCL2L1 COA3 PEAR1 CPNE1 PTH2 SIGLEC11 DPP10 FCGR1A FIBCD1 CTSB TAPBPL KCNE3 SEC11C CASP3 GPR135 IL19 MMP8 PPIA CAV2 GHDC ECE1 RNF122 STX7 CCL22 ROBO1 ESM1 AGFG1 FHIT FAM20A MTHFS NRXN1 TMEM87B GCA ERBB2 SLC5A8 MAGI2 PLA2R1 MB S100A11 MAN1A2 MICB CISD1 EIF4B MEGF10 MAMDC2 CNTFR PCSK7 CFP RRM2B IL12B KLK12 CDH15 WFIKKN1 CBLN1 RAD51 LPCAT2 HMGB1 PIK3CG AKT1 IGF1 TNXB FLRT3 FCER2 SEMA6A TNFRSF11B HNRNPDL CST8 RFXAP AHSA1 SRSF6 DNAJC17 ARFGAP2 SCARF2 MANBA CA4 ASAH1 UBE2J2 ANXA10 USP25 C4A IL5RA ZAP70 GZMA IRF2 AIMP1 GZMM RABEPK MTMR1 GHRL ZHX3 GGA1 AXIN2 CD96 CIRBP ANXA1 EIF5 RPE SFTPD TNFRSF1B KIAA0040 TINAGL1 IL21 PDGFRA PPT1 MGAT2 ECRG4 TFF3 EIF1AX DNAJC10 STMN3 MAPK9 STAT1 GFRA1 MNX1 TPPP2 UPK3BL1 C6 SLAMF1 SMAD2 CHST15 CDH3 ICAM2 LRRC74A DIABLO C1GALT1C1 GP1BA NECTIN2 THSD1 GZMK PDIA5 DCN RAD23B NRBP1 ABRAXAS2 RBM28 CXCL16 PRNP TCN1 CCL25 SYT11 DSG1 PAM LST1 AMH PIK3C2A NENF TNFSF12 UFC1 EVI2B STMN2 ADA2 CXCL10 ZNRF3 CRLF2 PGK2 MATN3 PMEL IL18BP TMCO5A CDY1 SAYSD1 DGKB PODXL UBE2N FAP NCR3LG1 PTPN11 DEFB135 RBM19 VTN FGF19 ZNF276 S100A9 SMAD4 SPATA20 BPIFB1 PTPRD LCT
Column: mmc11.xlsx-Feuil1-Data_S10_Blood_pQTL_genes_INTERVAL
Caption: identified 1,240 significant SNP-pQTL protein pairs (FDR < 0.05), which tagged 642 blood proteins (**Data S10**)  Data S10. Blood pQTL genes (INTERVAL), related to STAR methods

Genes (772): ITPK1 PTPN22 SLC15A3 GCA IER3 EDARADD IL2RA EP300 LY6G6C MMAB NFKBIL1 C6orf47 HLA-F TMEM258 TNFRSF13C ZKSCAN8 H2BC5 RAB20 CLEC2D PANK4 KAT2A L3MBTL2 ARL17B HTRA1 RRAS RAB5C LEPROT PDE4A ABT1 EFCAB13 RHD CIP2A HLA-DQA1 NAA25 TCF20 CD37 CTLA4 UQCR10 TRIM10 BTN3A2 FAM149A HRAS ANKS1A TSHR GLS PDCD1LG2 BHLHE40 EIF5A SKIC2 KEAP1 SBK1 ESYT1 PTPA HLA-DQB1 CBS HLA-E MLX TAP1 MAPK14 PPP1R14B NEK6 RABEPK ILRUN SULT1A2 CHD7 CCDC167 WDR46 TAGLN TMEM80 AP4B1 B3GALNT2 DOK6 VAV3 HSD17B8 KLHL9 ZNF76 CDHR5 GIN1 TRIM65 TMEM131 POGLUT1 C12orf76 WBP2 RNF5 NTN5 PHTF1 ATP6V0A1 RPS6KA4 HLA-DRA CRABP2 RBM17 PHRF1 TMEM60 LSM4 AKR7A3 SESN3 PI16 VPS29 SAMD12 PIK3R5 HECTD4 BLTP3A EHMT2 RBPJ HLA-DMB CD6 AP1B1 TALDO1 BUD13 TMEM116 CNPY2 MRPL4 ATP9B TXNDC15 BRD2 CD28 LMBRD2 SSTR3 ZNF165 FGF2 KCTD11 UBR7 KREMEN1 BAZ2B ARFGEF2 PTPN11 ATP6V1G2 VEGFB STAT6 RNF215 WDR48 CCHCR1 MRPS31 TMEM109 BLTP1 SEC14L2 ZNF184 RPSA BAG6 NELFE CAMLG TRMT112 TMT1B TCTN1 H3-3B LPP PTP4A3 TMEM167B MRPS18B PAFAH1B2 ACOX1 AGER ARID5B KLRG1 PNPLA2 DDX39B ATXN2 MTFP1 DESI1 H1-0 H2AC15 ARMC2 BEND3 PRPF19 MPIG6B ICAM3 SAPCD1 TEDC1 CSRNP1 HSD17B1 EIF3CL DNAJC14 FAAP20 LCN2 TRIM47 PRRG2 GDF11 PPP1R3B ZSCAN16 INPP1 DPP4 RPS26 EXOC2 C1QTNF6 CLEC12A PRDX5 GTF2H4 TRIM31 THOC5 TYK2 RASIP1 ASNSD1 PBX2 TBC1D2 SAT2 TRPV4 FAM117B CYLD HOXB3 BEST1 ALDH8A1 METTL25B NKD1 NLRP2 RHOC HMGN4 MARCHF7 ANO9 ELMO1 PFKFB3 PAN2 RAB2A TPO HSPBP1 CLIC1 PYM1 WIPI2 PPIP5K2 PZP ZFP57 SAXO4 DRD4 ENDOG SNX20 CEP192 MDC1 OAS2 CX3CR1 ATF6B MEN1 UBASH3A WDSUB1 LTA SMARCC2 CAMK4 B3GALT4 H2BC9 MRPL24 MKRN2 DHX16 RCN3 H1-2 MYL6B CD226 FAM107B EEIG1 NFATC1 FYN HSPB9 ASCC2 ZKSCAN3 DDAH2 H4C8 URM1 PSMB9 NRIP1 ARMC12 TSTD2 GALK1 TRIM39 IRF7 PSMB7 ZNF391 VWA8 FANCE TSKS ISG20L2 SIK3 H3C6 H2AC8 CAPZB C19orf38 MPV17L2 HLA-DRB1 COMMD1 TMEM71 MYL6 SIDT2 ACACB RPP21 JUP SF3A1 RUNX3 CCDC88B JUND SPHK2 PPIL1 ASGR2 CSE1L RLN1 TMEM9 ODF2 PGPEP1 MOAP1 PHF1 TRAPPC9 BACE1 CORO2A PTK2 TRIM38 RNH1 SRPK1 IRF3 NT5C3B MGME1 IL7R TAP2 NEFH FKBP5 GAS2L1 ACADVL STAT3 RPL9 MAST3 TRAFD1 SH2D2A TNF TNFRSF14 PPT2 AIRIM STAT4 LEMD2 HDGF RPS6KA2 DOCK9 CCDC117 TMED1 ARPC3 DBP ICA1L MTF1 ITGB3 MICOS10 RRP7A HSPA14 DZIP3 RDH5 PPP1R18 CLN3 AHI1 SLC15A2 SELENOM FLT3LG IQCB1 VPS37C CD151 NOSIP CARS2 IL27 TUBB CD274 DUSP18 HLA-C ABCF1 IKZF4 DCLRE1B FHL3 MFHAS1 TAMM41 TRIM40 NDUFA6 BRD7 HEATR3 ACTR1B HVCN1 HLA-DMA DDR1 CBLB H2BC11 GDI2 TEF ANP32B TBCE BRSK1 TSEN2 PRRT1 SLC66A1 PPTC7 TCF7 CLEC7A MFSD6 ZGLP1 CA8 RPL13A ELP5 PLAAT3 LRRC37A IL23A CCDC157 CRACR2B TNFSF12 GPR137B EMC1 CA11 GNL1 CD69 RAVER2 AKAP11 RBMS2 RSBN1L PAM PSMD14 RTKN2 RPH3A PLCH2 GPR18 HCLS1 SKAP1 ADAM19 KYAT1 NOD2 CEP43 PCSK7 SPIRE1 C1orf122 NEU1 RANGAP1 RHBDD3 AP1M2 HLA-B AOC2 EVPL DAXX PGBD1 RAB5B HLA-DQA2 MRPL10 TICAM1 SKP1 BAD KPNB1 TRMO ADCY7 PMM1 LY6G5B INPP5B TOB2 PHF20L1 HBS1L FCGRT CD247 HSD17B14 GSAP PLA2G4C NRM C6orf136 PHETA1 NUTM2G TBKBP1 H2BC17 PLEKHA1 EGFL8 HIPK1 BACH2 WDR41 FOXK1 CD164 ELAPOR1 PSMB8 AGPAT1 ETS1 CAVIN1 FKBPL VWCE SULT1A1 SLC60A2 ID2 TRIM26 CYP4V2 FADS1 MTMR3 SNIP1 ACAD10 TUFM POLR1H ALDH2 ZBED3 NPEPPS REX1BD OAS3 PEX6 BCL2L15 MANEAL POU5F1 XRCC6 ICAM5 GPN3 CLEC12B ZMAT5 VPS52 NCBP1 RING1 RHOH IL15RA STAT2 RPS11 IFT57 AIF1 BTN2A2 HLA-DPB1 SPOUT1 PHETA2 NAGLU GPR25 ANKRD36 LY6G5C ADM5 TMEM121 YRDC CAMSAP2 TIMMDC1 ZDHHC12 DNAAF11 PPP6R1 RPS10 RAPH1 PDSS2 M6PR SASH1 PHYHD1 TMEM39A TAF11 TBC1D13 CYP2D6 CARD8 CCR8 GLTP UBE2B ZSCAN12 FAHD2B ERP29 BAK1 NOTCH4 SNRPC HLA-DQB2 SH2B3 CLEC2B RPS18 UNC13D SESN1 TOMM20 HTR6 ERI1 GRAP2 SLCO4C1 C4A LMNTD2 ERO1B HLA-DPA1 GPR137 CWF19L1 DXO PKN3 ACO2 FIG4 CLEC9A SPNS1 PRAG1 PPARG ZNFX1 SLC25A17 PHTF2 TNXB ETV6 MTAP HSPA1A PXDN EAF2 STAT5A IQCN PHF5A SMDT1 CCR6 AKAP19 SULT2B1 SH3GLB2 ARID4B SNU13 LRRC25 EEIG2 TANK TMCO4 PRSS16 RXRB ZNF365 AFDN TMPRSS3 DHX58 SLC17A3 CLYBL NCR3 PDE9A FLOT1 SLC44A2 TTC21A SGF29 HSPA1L CYFIP2 RASGRP1 SPEF2 FLT3 CAND2 PRXL2B H4C12 DEF6 CYP21A2 LY75 ACAP1 RPL10A HAVCR2 LRRC37A2 SDSL UTP11 RASSF7 UBE3B PTDSS2 SARNP FEN1 PLGRKT HSPA1B MYRF NBL1 APOBR H3C2 BCL6 IFI30 PRR12 FGD2 HLA-G CSNK2B COL11A2 VARS2 FADS2 SNX11 PDE8B BTN3A3 MMEL1 MYO15B CPT1C ADPRH CD47 PNPO HAVCR1 TMOD1 CSTA CASTOR1 CDK5RAP3 EPHA10 KLRB1 MACIR NIPSNAP1 LTB SUOX LST1 OAS1 CD302 NANS CHRAC1 DEAF1 NAB1 CCDC146 FAM216A PTPN12 PTPN2 LRRC3 BECN1 HLA-DOB ERBB3 GPANK1 GGPS1 ZER1 APOM LRRC8A DVL2 PLEKHH2 TUBB6 TRIB2 RNASET2 FTH1 HIBCH PPP1R11 MAGI3 AKR7A2 IRF4 C4B H2BC12 ZBTB9 TRIM14 SPRYD4 ZBTB22 ZSCAN9 TMEM79 SEC14L3 ITPR3 MEI1 ICOS MSH5 TRAT1 RASL10A LSM2 CLEC2A ZFP36L2 B3GNT2 PARP15 RNF214 IFFO2 CCDC134 HLA-DRB5 TAPBP RNF41 CRAT H4C5 MEAF6 WHR1 GABBR1 ZNF311 KLKB1 CLEC1B ERMP1 RNF39 SLC37A1 TEAD2 PIH1D1 KCTD10 CD5 RAC2 DDX59 COPZ2 TG TENT4B CDC37 MAPKAPK5 SLC26A8 PREX1 BTN3A1 NEMP2 CD44 ARHGAP31 CEP57L1 HLA-DOA LIF BTN2A1 CEP128 RSBN1 C2 H3C10 TMEM216 IL12RB1 ALDH16A1 MICA N4BP2 NAGA VWA7 TCF19 SF3A3 CUTA SKP2 LRRC56 SCRN2 SHFL ZKSCAN4 HOXB2 CRIP2 PRRC2A TRIM27 GPSM3 MICB PLCB3 HLA-A STAT1 ARRDC2 CSDC2
Column: mmc9.xlsx-Feuil1-Data_S8_Blood_eQTL_genes_eQTLGen
Caption: significant SNP-eQTL gene pairs (false discovery rate [FDR] <0.05) tagging 787 genes were identified (**Data S8**)  Data S8. Blood eQTL genes (eQTLGen), related to STAR methods

Genes (11): PKN3 PTGES3 CTLA4 PSMD14 FYN MTF1 CD247 JUND IL7R SPHK2 PTPN12
Column: mmc16.xlsx-Feuil1-Data_S15_Drug-gene_pairs_identified_from_the_Drug_Gene_Interaction_Database_DGIdb
Caption: (Cotto et al., 2018). In DGIdb, 82 drug-gene pairs targeting 11 genes/proteins were identified (**Data S15**)  Data S15. Drug-gene pairs identified from the Drug Gene Interaction Database (DGIdb), related to STAR methods

Paper: PMC9460554
